Source: Rummagene, which extracts columns of genes from supplementary tables. Genes are given as human symbols even where the study used another organism, and not in the table's order.

Genes (75): ALB, DKK3, PLG, AGT, KRT75, PTGDS, APOA1, HBD, SERPINA7, CAT, CFB, CST3, EFEMP1, CP, GSN, CLU, FAM3C, IGFBP6, ENPP2, SERPINA1, APOA2, APOE, KRT5, PIP, BPIFA1, TTN, KNG1, SCGB2A1, APOA4, HRG, IGH, C4A, CHI3L1, GPX3, HBB, C4B, CLEC3B, SERPINI1, F2, DCD, AZGP1, RBP4, SERPINA6, KRT10, LGALS3BP, AHSG, KRT2, A2M, HPX, IGFBP7, APOH, KRT16, GC, APOD, KRT1, CFI, SERPINC1, TF, SERPINA3, OPTC, NPC2, C1R, SERPINF1, B2M, AMBP, CLSTN1, KRT9, IGL, AFM, RBP3, LYZ, SERPING1, ORM2, LCN1, TBX20
Column: pone.0172481.s001.xls-Table_B-Complete_list_of_the_proteins_identified_from_the_AH_samples_employing_the_discovery_proteomics_strategy
Caption: samples were determined using BCA Protein Assay Kit (Pierce, Rockford, IL). Table A in **S1 File**  Table A in S1 File: General description and the total protein concentration yielded from the AH samples. Table B in S1 File: Complete list of the proteins identified from the AH samples employing the discovery proteomics strategy. Table C in S1 File: Summary of the statistical analysis of the proteins identified from the AH samples utilizing Perseus software. Table D in S1 File: Complete list of the over-represented GOBP terms of the AH proteins analysed employing the DAVID tool. Table E in S1 File: Complete lists of the PPI networks of the AH proteins analysed employing the Ingenuity Pathways Analysis software. Table F in S1 File: List of the proteins identified from the AH samples in the current study in comparison to previous studies in the literature.(XLS)  Click here for additional data file

Genes (41): SERPING1, APOA1, APOD, PTGDS, APOE, RBP3, GSN, AHSG, DKK3, SERPINC1, A2M, AGT, HPX, CP, ENPP2, GPX3, KRT2, SERPINA3, CFB, ORM2, EFEMP1, OPTC, TF, CHI3L1, KRT9, KRT10, KRT1, SERPINA1, APOH, C4A, ALB, RBP4, AZGP1, GC, APOA4, CST3, HRG, CLU, SERPINF1, HBB, IGH
Column: pone.0172481.s001.xls-Table_C-Summary_of_the_statistical_analysis_of_the_proteins_identified_from_the_AH_samples_utilizing_Perseus_software

Genes (68): PLG, FGG, KNG1, HPX, PRDX2, LGALS3BP, SERPINA3, CP, AMBRA1, KRT10, CST3, GPX3, HBB, KRT6B, CFI, APOD, ALB, CLEC3B, BPIFA1, KRT1, C3, APOA2, KRT16, HBD, SERPING1, PIP, PYGM, GSN, CFB, RBP3, AMBP, TF, CHI3L1, C1R, AGT, APOA1, A2M, KRT2, KRT14, APOH, CFD, KRT31, AZGP1, CLU, AHSG, GC, TTN, SERPINI1, LYZ, HRG, SERPINA1, SERPINC1, DCD, F2, KRT5, LTF, APOE, SERPINF1, CTSD, HP, PTGDS, CAT, B2M, KRT83, ORM1, APOA4, KRT13, KRT9
Column: pone.0172481.s001.xls-Table_E-Table_E

Genes (62): F2, HBB, CTSD, SERPINC1, FGG, TTN, KNG1, HP, PYGM, CFB, CAT, CHI3L1, HBD, CST3, KRT2, CFD, KRT14, PLG, SERPINI1, SERPINA6, KRT5, RBP3, SERPINF1, BPIFA1, LTF, LYZ, C3, CP, HPX, A2M, APOE, KRT13, SERPINA3, AHSG, PRDX2, B2M, TF, KRT10, PTGDS, AZGP1, SERPING1, APOA1, HRG, C1R, CLU, SERPINA1, LGALS3BP, CLEC3B, AGT, APOD, APOA4, APOH, ALB, APOA2, DCD, KRT1, AMBP, KRT31, GC, AMBRA1, BLVRB, GPX3
Column: pone.0172481.s001.xls-Table_E-Unnamed_2

Genes (76): IGL, KRT16, C1R, BPIFA1, PIP, A2M, KRT2, C4B, AZGP1, ALB, KRT10, C4A, RBP4, SERPINA1, GPX3, CAT, AFM, CHI3L1, SERPINA3, AGT, TBX20, HRG, APOA1, GC, LCN1, B2M, HPX, ENPP2, GSN, SERPINA6, AHSG, CLEC3B, LYZ, KNG1, DCD, SERPINI1, SERPINA7, C3, KRT9, CFB, AMBP, HBD, CLSTN1, RBP3, F2, FAM3C, PTGDS, APOA2, APOD, ORM2, IGH, OPTC, KRT1, TF, KRT5, LGALS3BP, PLG, CFI, EFEMP1, NPC2, KRT75, SCGB2A1, SERPINF1, SERPING1, APOE, CST3, IGFBP7, APOH, CP, APOA4, SERPINC1, IGFBP6, DKK3, TTN, HBB, CLU
Column: pone.0172481.s001.xls-Table_F-Unnamed_3

Paper: PMC5342205
